Paper: PMC8233042
Source: Rummagene, which extracts columns of genes from supplementary tables. Genes are given as human symbols even where the study used another organism, and not in the table's order.

Column: elife-63355-supp1.docx-3-type
Caption: fish is placed at the centre of the sphere, facing the observer. See the **Supplementary file 1A**  Seven supplementary tables.(A) The arena cross-section, (B) stimulus parameters for position dependence experiments, (C) absolute positions of fish and setup elements in different experiments, (D) stimulus parameters for control experiments, (E) parameters for whole-field and hemisphere stimuli, (F) stimulus parameters for frequency dependence experiments, and (G) stimulus parameters for size dependence experiments
Genes (5): C2, C3, C4A, C5, C6
